Gene lists read by software from the paper's tables and supplementary files (Rummagene). Names were converted to human gene symbols, whatever the organism studied; row order is not kept.

Genes (6): LAMA2 MAP1B FASN GSDMB P4HB AHNAK
Column: cancers-14-03739.nxml--Primer_Name; cancers-14-03739.nxml--ID
Caption: ratios (HRs) > 1 or protective RBP (GSDMB) with HRs < 1 (Figure 2e; **Table 3**)  Six RNA-binding proteins and their hazard ratiosAHNAKMAP1BLAMA2P4HBFASNGSDMB

Paper: PMC9367304
